Paper: PMC12859948
Source: Rummagene, which extracts columns of genes from supplementary tables. Genes are given as human symbols even where the study used another organism, and not in the table's order.

Column: 40001_2025_3706_MOESM2_ESM.docx-0-Name
Genes (7): TMIGD1 CA1 GAPDH TPH1 CLDN8 GRB2 FOXK1
